Paper: PMC6435326
Gene lists read by software from the paper's tables and supplementary files (Rummagene). Names were converted to human gene symbols, whatever the organism studied; row order is not kept.

Column: elife-41801-supp2.xlsx-Sheet2-Unnamed_3
Caption: the quantifiable Tn and T O-glycoproteome was unaltered between the wild type and the mrva310**2**  All candidate proteins from the O-glycoproteome with at least 3-fold changes in T and Tn antigen in the mrva3102 mutant.Columns list the gene name, the predicted or known function of the gene, if other T or Tn glycosites on the protein are unchanged or changed in the opposite direction, any known human ortholog (identified by BLAST), references for links to cancer and cancer invasion for the mammalian orthologs, the precise site altered, the T and Tn antigen changes observed at a particular glycosylation site, the number of glycosites on the peptide, the peptide sequence and if the glycosylation site is conserved. The site is considered conserved if the human ortholog has a serine or threonine ±5 amino acids from the Drosophila glycosite. References: 1 (Göhrig et al., 2014); 2. (Fan et al., 2018); 3. (Webb et al., 1999); 4. (C.-C. Chiu et al., 2011); 5. (Huang et al., 2016); 6. (Matos et al., 2015); 7. (Cawthorn et al., 2012); 8. (Cao et al., 2015) 9. (Walls et al., 2017); 10.(Zhou et al., 2017); 11. (Linton et al., 2008); 12. (Bian et al., 2016) 13. (Zhang et al., 2016); 14. (Gonias et al., 2017); 15. (Katchman et al., 2013; Katchman et al., 2011); 16. (Stojadinovic et al., 2007); 17. (Zhou et al., 2016); 18. (Hu et al., 2018); 19. (Li et al., 2008); 20. (Senanayake et al., 2012); 21. (Sheu et al., 2014); 22. (Mao et al., 2018); 23.(Yokdang et al., 2016)
Genes (27): GANAB NID1 LRP2 QSOX1 APMAP SLIT2 ERP44 CTSK TMEM9 GNPTAB RNF214 LRIG1 CTAGE8 HSP90B1 LTBP1 ACVR2B VLDLR C11orf24 CHIA CTSV ENDOU TMEM87B CTSB HYOU1 HPSE2 CDC73 FRRS1
